Paper: PMC7563914
Gene lists read by software from the paper's tables and supplementary files (Rummagene). Names were converted to human gene symbols, whatever the organism studied; row order is not kept.

Column: 13040_2020_Article_227.nxml--Target
Caption: plot the PPI network, and then we used cytoHubba for network topology analysis. Table **2**  Parameter information for network topology analysis of XBJ’s potential therapeutic targetsMCL1LCKPARP1GSK3BPIK3R1SERPINE1ABCB1SYKXIAPSELEMETPRKCABTKHSPA5ABCG2PRKCBCD38AGTR1FLT3NOS2NFE2L2ALOX5CTSBHNF4APRKCE
Genes (25): ACE, ALB, BCL2L1, CASP3, CASP8, CTNNB1, EGFR, ESR1, F2, FGF2, GAPDH, ICAM1, IL2, ITGB1, JUN, MAPK1, MAPK14, MAPK8, MPO, PIK3CA, PPARG, PTGS2, RELA, STAT3, TNF

Column: 13040_2020_Article_227.nxml--Target_1
Genes (25): ABCB1, ABCG2, AGTR1, ALOX5, BTK, CD38, CTSB, FLT3, GSK3B, HNF4A, HSPA5, LCK, MCL1, MET, NFE2L2, NOS2, PARP1, PIK3R1, PRKCA, PRKCB, PRKCE, SELE, SERPINE1, SYK, XIAP
